Paper: PMC8817155
Source: Rummagene, which extracts columns of genes from supplementary tables. Genes are given as human symbols even where the study used another organism, and not in the table's order.

Column: 439_2022_Article_2435.nxml--Gene_LRT_model
Caption: HYPERLINK "sps:id::fig**1**  Likelihood ratio test statistics for models of variable selective pressure among sites (F3 × 4 and F61 codon frequency model) for membrane-associated type II transmembrane serine protease genesTMPRSS11DM8a vs M8M7 vs M8TMPRSS11ETMPRSS11ATMPRSS11FHPNTMPRSS2TMPRSS3TMPRSS4TMPRSS13TMPRSS5TMPRSS15ST14TMPRSS6TMPRSS7TMPRSS9CORIN-reg1CORIN-reg2CORIN-reg3
Genes (15): TMPRSS9, HPN, TMPRSS2, ST14, TMPRSS13, TMPRSS11A, TMPRSS7, TMPRSS3, TMPRSS11D, TMPRSS5, TMPRSS4, TMPRSS6, TMPRSS11E, TMPRSS11F, TMPRSS15

Column: 439_2022_2435_MOESM2_ESM.docx-0-TTSPs
Caption: Supplementary file2 (DOCX 10 KB)
Genes (16): TMPRSS7, TMPRSS3, CORIN, TMPRSS9, TMPRSS11A, TMPRSS13, TMPRSS6, TMPRSS11E, TMPRSS4, TMPRSS5, HPN, TMPRSS11D, TMPRSS15, ST14, TMPRSS2, TMPRSS11F
